Source: Rummagene, which extracts columns of genes from supplementary tables. Genes are given as human symbols even where the study used another organism, and not in the table's order.

Genes (15): PTPRS, SOD3, GYG1, VIT, DPP4, APOD, IGFBP6, SEMA3B, CILP, BCAT1, PRELP, DCD, B2M, IGFBP2, MFAP5
Column: main.nxml--Gene
Caption: studies since they are involved in pathways associated with the natural course of OA (**Table 3**)  Potential role in OA of the proteins altered in the meniscus from patients with end-stage OA groupAPODDPP4B2MNRP-1CILPPRELPSOD3MFAP5IGFBP2DCDGYG1BCAT1IGFBP6SEMA3BVITPTPRS

Genes (13): PCOLCE2, AKR1C2, CDH1, PSMB2, COL10A1, G6PD, ARHGAP1, DEFA5, SERPINH1, PXDN, DPP4, MGAT1, QSOX1
Column: mmc11.xlsx-Sheet_1-Gene_Name
Caption: Multimedia component 11

Genes (11): APOD, MYOC, SMOC2, PRDX2, LAMC1, SMOC1, AEBP1, MYL6, BLVRB, FNDC1, APOC1
Column: mmc8.xlsx-Sheet_1-Protein
Caption: Multimedia component 8

Paper: PMC10720269
